Paper: PMC12219719
Source: Rummagene, which extracts columns of genes from supplementary tables. Genes are given as human symbols even where the study used another organism, and not in the table's order.

Column: 40659_2025_Article_623.nxml-Table_2-Gene_name
Genes (25): BAD BAX BCL2 BCL2L11 BID CCND1 CCNE1 CCNE2 CCNH CDK2 CDK4 CDK7 CREB1 FGA GAPDH HDAC1 HDAC2 HDAC3 MCL1 MYC NFKBIA PCNA SP1 STAR TP53

Column: 40659_2025_Article_623.nxml-Table_3-Gene_name
Genes (21): BAD BAK1 BAX BCL2 BCL2L11 CCNA2 CCNB1 CCNB2 CCND1 CCND2 CCNE1 CCNE2 CDK1 CDK2 CDK4 FGA GAPDH MCL1 PCNA RRM1 TP53

Column: 40659_2025_Article_623.nxml-Table_4-Gene_name
Genes (14): BAX BCL2 BCL2L11 CCNB2 CCNE1 CDK4 CREB1 FGA GAPDH MCL1 PCNA SP1 STAR TP53
